Paper: PMC6218204
Gene lists read by software from the paper's tables and supplementary files (Rummagene). Names were converted to human gene symbols, whatever the organism studied; row order is not kept.

Column: mmc3.xlsx-Tabelle1-Unnamed_0
Caption: from brain neurons (Kerimoglu et al., 2013) and ESCs (Denissov et al., 2014), respectively (**Table S3**)  Table S3. Overview of All Exome-Generated Variants after Filtration, along with ExAC Constraint Metrics and OMIM Entries for Mouse Neurons and ESCs, Related to Table 1? symbol indicates genes with no human counterpart
Genes (245): PRAMEF26, CRIP1, AP1S3, LDAF1, BID, BEND3, MARVELD1, KLC1, CD44, NMNAT3, EDA, RIMBP3C, PRAMEF17, MEGF6, RAB38, STBD1, ERRFI1, MID1, PCDHB14, RIMBP3B, OXR1, BTG3, CTH, RAC1, CCDC91, PTTG2, ACCS, FAM117A, SCML2, SERPINE2, ZNF35, BRF1, TPM4, SLC67A2, CNTLN, POPDC1, GKAP1, EGFR, KRT7, ANO8, ST8SIA1, GUSB, GSN, FBXL7, JAG2, CKAP4, SH3BGRL2, GMDS, PRKACA, TMCC3, KCTD15, ODF2L, RTL1, ECHDC2, FAH, SLC38A6, GALK1, DACH2, BCL11A, NT5DC1, TEDC1, PTGR2, CA10, HVCN1, METRNL, MANBA, PRAMEF14, ZNF184, SERPINB6, PMAIP1, MTA1, PRAMEF18, RIMKLB, ASS1, CHST7, TDRKH, CRLF2, CRISPLD2, ANKRD10, ZNF845, SLC2A14, PERP, PPIC, SFXN4, PAOX, PDGFA, IGSF1, CABYR, ACADM, MORC4, ACOT2, NKAPL, SERPINE1, PRAMEF8, PRSS16, SFMBT2, TGFBI, NEU3, GPRC5A, TMSB15A, ANXA3, RAB15, STXBP2, RANGRF, HAUS4, SEPTIN4, ANGPT1, ARL4C, EBF4, TRMT2B, TUSC1, ADCY5, SIX4, PTGES, CDYL2, HDDC2, WTIP, MFAP4, GPRC5C, PARP11, PLIN2, RBP1, PRAMEF4, RABEPK, BAHCC1, MIOS, TECR, CHURC1, BAZ1A, DUSP16, ATXN1L, GPX7, NUDT14, WDR17, EMP1, MEIS1, RIOX2, KLHL13, IMMP2L, CD9, NAALADL2, ZNF827, ARTN, RELL1, POLE, PRAMEF11, SLC2A3, CD55, WDR90, CCDC138, HDX, KLHL9, ARL8B, ACOT1, ZNF836, SYDE2, MARVELD2, CCDC88B, TOX3, ZBTB8A, TCEAL1, ZNF841, RIMBP3, TMEM53, PRKRA, IKZF2, PRAMEF5, CLSTN3, COL5A2, FANCA, PTTG1, TCFL5, AK4, ZNF518A, HOOK1, PRAMEF27, ISYNA1, GADD45A, ABCB1, GABARAPL1, HMSD, ZNF641, SIVA1, LTK, KRT8, TSPAN9, LARP1B, REEP6, SMO, SLC35F5, BAG2, EPCAM, ANO10, E2F1, ZNF250, DDX4, SORD, MBNL3, WDSUB1, MAGOHB, EBI3, SLC1A6, M6PR, FHL1, PTGR1, PRAMEF15, PRAMEF20, PRAMEF6, IRF1, FKBP8, KCNK2, NIPSNAP3B, PRAMEF2, GK5, SETMAR, PRAMEF10, PRAMEF12, ARRDC4, GLYCTK, PRAMEF1, CCDC160, CHST11, POGLUT3, NIPSNAP3A, TRPV2, PRKACG, SFRP1, CDCA7, NXT2, PRAMEF9, PRAMEF7, GALNT12, TMSB15B, POLE4, IGF2, EBPL, RNF128, DUSP2, PLAGL1, SPP1, ACTG2, ZNF808, SLC7A3, PPARG, RPS27
